Source: Rummagene, which extracts columns of genes from supplementary tables. Genes are given as human symbols even where the study used another organism, and not in the table's order.

Genes (59): CTDP1 CDC14A PTPN5 STYX PTPN4 PPP2R2D MTMR8 PHPT1 PPP3R1 MTMR1 DUSP22 PTPRA UBLCP1 DUSP10 PPM1M TAB1 PPP2R5A PTPRR ACP1 PTPN2 DUSP15 MTMR2 PPM1F PPP5C CILP PPM1J PPP2R3B LCK PHLPP1 PPM1B PPP2R5D DAPP1 PTPN22 RNGTT DLGAP5 MTMR6 CDKN3 PPM1D CTDSP2 PTPN11 EYA3 PTPRF PPM1A PTPN1 MTMR4 PPP3CA DUSP6 PPP2R2B PPP3CB PPM1K DUSP16 PPP2R3A PTPDC1 DUSP8 PDP2 PTPN9 MTMR14 PPP2CB PPP2CA
Column: 41467_2017_303_MOESM1_ESM.xlsx-Sheet1-Unnamed_6
Caption: Supplementary Data 1

Paper: PMC5562857
